Paper: PMC7825201
Source: Rummagene, which extracts columns of genes from supplementary tables. Genes are given as human symbols even where the study used another organism, and not in the table's order.

Column: 40168_2020_963_MOESM7_ESM.xlsx-Antimicrobial_Peptide_Genes-Unnamed_1
Caption: and axenic control were analyzed with Protein ANalysis THrough Evolutionary Relationships (PANTHER) analysis tools [**5**]  Additional file 6. Antimicrobial Peptide Gene Expression. This file contains differential gene expression data (Log2 fold change and the adjusted p-value) for genes that encode for antimicrobial proteins and peptides. Citations for the individual genes are also includes. (XLSX 250 kb)
Genes (26): PGLYRP1, DCD, S100A9, PGLYRP2, ADM, PGLYRP3, S100A7A, DEFA4, DEFB4B, S100A8, RNASE7, DEFB103B, PLA2G2A, DEFB1, LCN2, LGALS8, DEFB103A, DEFB4A, PI3, PGLYRP4, DEFA1, LGALS4, DEFA5, DEFA6, LYZ, CAMP
